Source: Rummagene, which extracts columns of genes from supplementary tables. Genes are given as human symbols even where the study used another organism, and not in the table's order.

Genes (5): ATM, GUCY2C, CAT, FBN2, GAA
Column: nrp-8-655.pdf-0-Unnamed_9

Paper: PMC4252525
